Paper: PMC4539444
Gene lists read by software from the paper's tables and supplementary files (Rummagene). Names were converted to human gene symbols, whatever the organism studied; row order is not kept.

Column: BMRI2015-862391.nxml--Gene
Caption: Green Master Mix (Applied Biosystems, USA) producer's instructions; the primer sequences are presented in **Table 1**  Primer sequences used in RT real-time PCRGAPDHSOCS-1IL6MCP1IL1βICAM1COX2COLIA1COLIA2COLIIIA1MMP1MMP2MMP9TIMP1TIMP2
Genes (12): CCL2, GAPDH, ICAM1, IL1A, IL6, MMP1, MMP2, MMP9, MT-CO2, SOCS1, TIMP1, TIMP2
